Paper: PMC5474023
Source: Rummagene, which extracts columns of genes from supplementary tables. Genes are given as human symbols even where the study used another organism, and not in the table's order.

Column: 12859_2017_Article_1718.nxml--Biomarker
Caption: distribution in the overall colorectal cancer network (Additional file 1: Figure S1). In Table **4**  Markers with differential connectivity by tumor location based on Cook’s distance among highly-connected markersaMSIIGF2CRABP1CACNA1GTIL
Genes (26): AURKA, CCND1, CD274, CDH1, CDK8, CDKN1A, CDKN1B, CDKN2A, CDX2, CTSB, DNMT3B, EPAS1, FASN, HGF, HIF1A, IGF2BP3, IRS1, IRS2, MGMT, PPARG, PTGER2, PTGS2, SIRT1, STAT3, TP53, VDR
